Paper: PMC9753703
Gene lists read by software from the paper's tables and supplementary files (Rummagene). Names were converted to human gene symbols, whatever the organism studied; row order is not kept.

Column: fonc-12-1072701.nxml--Name
Caption: N- and/or C- terminal domain. Therefore, it has been divided into four major classes. **Table 2**  E2 enzymes and their specific domainUBE2AUBE2BUBE2CUBE2D1UBE2D2UBE2D3UBE2D4UBE2E1UBE2E2UBE2E3UBE2FUBE2G1UBE2G2UBE2HUBE2J1UBE2J2UBE2KUBE2L3UBE2NUBE2OUBE2Q1UBE2Q2UBE2QLUBE2R1UBE2R2UBE2SUBE2TUBE2UUBE2V1UBE2V2UBE2WUBE2Z
Genes (31): CDC34, UBE2A, UBE2B, UBE2C, UBE2D1, UBE2D2, UBE2D3, UBE2D4, UBE2E1, UBE2E2, UBE2E3, UBE2F, UBE2G1, UBE2G2, UBE2H, UBE2J1, UBE2J2, UBE2K, UBE2L3, UBE2N, UBE2O, UBE2Q1, UBE2Q2, UBE2R2, UBE2S, UBE2T, UBE2U, UBE2V1, UBE2V2, UBE2W, UBE2Z
